Paper: PMC10791803
Source: Rummagene, which extracts columns of genes from supplementary tables. Genes are given as human symbols even where the study used another organism, and not in the table's order.

Column: fimmu-14-1241313.nxml-Table_1-Human_sirtuin
Genes (7): SIRT6 SIRT1 SIRT3 SIRT4 SIRT7 SIRT2 SIRT5
